Gene lists read by software from the paper's tables and supplementary files (Rummagene). Names were converted to human gene symbols, whatever the organism studied; row order is not kept.

Genes (13): ACTA1, ALCAM, ATP6V1B2, CA2, CRP, DCD, EIF2B2, H4C16, HIVEP1, HSP90AB1, MYH1, SAA1, TRAP1
Column: v1.xml-Table_2-Tier_1_candidates

Genes (87): A1BG, A2M, ACTA1, ACTN1, ADAMTS13, ADGRG1, AGPAT3, ALCAM, ANGPTL6, ANPEP, ANXA2, APOL1, ARF6, ARG1, ATP2A2, ATP5F1A, ATP5F1B, ATP6V1B2, B2M, BLVRB, CA2, CDH1, CETP, CKM, CNTN1, COL6A1, CPAMD8, CPN2, CRP, DCD, DDI2, DNAAF1, DSG2, EIF2B2, ENO3, EZR, F10, FAM135A, FLNA, FUCA1, GP5, GSR, GTF2E1, H1-4, H4C16, HABP2, HBS1L, HIVEP1, HSP90AB1, IGF2R, IL17D, IL6ST, JUP, LAMB1, LDHA, LDHB, LECT2, MBL2, MUS81, MYH1, MYH8, MYL6, NAGA, OIT3, P4HB, PCSK9, PGK1, PON3, PRDX1, PTPRJ, RPAP3, S100A9, SAA1, SLC26A2, TFRC, TNC, TNK1, TPI1, TPM1, TRAF2, TRAP1, TTC14, TTN, VASN, VCAM1, VPS9D1, ZCCHC8
Column: 41387_2026_447_MOESM1_ESM.docx-0-Gene_Symbol

Genes (12): ACTA1, ALCAM, ATP6V1B2, CA2, DCD, EIF2B2, H4C16, HIVEP1, HSP90AB1, MYH1, SAA1, TRAP1
Column: 41387_2026_447_MOESM1_ESM.docx-1-Tier_1_candidates

Genes (11): ACTA1, ALCAM, CA2, CRP, DCD, EIF2B2, H4C16, HSP90AB1, MYH1, SAA1, TRAP1
Column: 41387_2026_447_MOESM1_ESM.docx-2-Tier_1_candidates

Paper: PMC13574769
